Paper: PMC10577979
Source: Rummagene, which extracts columns of genes from supplementary tables. Genes are given as human symbols even where the study used another organism, and not in the table's order.

Column: 12885_2023_11419_MOESM1_ESM.docx-0-Other_molecules
Caption: Supplementary Material 1
Genes (9): AQP2, CASP14, CTXN3, ELMOD1, PASD1, SLC12A1, SLC12A3, SLC13A2, SOSTDC1
